Paper: PMC10513318
Source: Rummagene, which extracts columns of genes from supplementary tables. Genes are given as human symbols even where the study used another organism, and not in the table's order.

Column: pcbi.1011444.s001.csv--TARGET
Caption: freeze for all ChIP-seq data, and the detailed experiment ID has been included in **S1 Table**  Details of the 2017 freeze for all ChIP-seq data.(CSV)  Click here for additional data file
Genes (196): FOSL1 CCNT2 YY1 HDAC1 CBX1 ZBTB7A ARID3A BCL11A GTF2B TBP ATF2 ZNF24 ZEB1 MBD2 RNF2 ZMIZ1 NFYB CREB3L1 RCOR1 TEAD4 SPI1 TAF1 CBX5 CEBPB JUNB SP2 BMI1 BDP1 KAT8 MYB TBL1XR1 NR2F1 KDM4B ZNF143 MTA3 MAFF BRF2 EMSY BATF NR2F2 SMC3 WRNIP1 ZNF207 MITF NBN JUN SP1 SUPT5H MAZ TCF7L2 ARNT RAD51 MAFK FOS DPF2 COPS2 RUNX3 ZBTB33 IRF2 TAF7 GTF3C2 PKNOX1 SIRT6 IKZF1 TARDBP RUNX1 PAX5 SMAD2 CEBPZ ATF1 POLR3A EBF1 MAX NFIC KDM5B NFYA JUND BCL3 ZEB2 NFE2 STAT1 BCLAF1 USF2 MEF2A CTCF KDM1A SRF BACH1 IRF4 FOXK2 CHD2 TRIM22 NR2F6 MXI1 RXRA ZHX1 YBX3 HDAC6 TAL1 CDC5L MCM7 TRIM24 CTCFL TFDP1 YBX1 RAD21 NFRKB SAP30 ZBED1 CBX3 SIN3A SMARCA5 BHLHE40 RFX1 CBFB ATF3 PHF8 MEF2C MYNN NFATC1 MYC SETDB1 TBX21 SIX5 IRF3 THAP1 SREBF1 GATA2 NCOA1 HES1 ZNF274 MLLT1 TCF3 FOXM1 HMGN3 SMARCE1 CHAMP1 REST SMAD5 CHD1 SMARCB1 PBX3 ZSCAN29 ETV6 MCM3 EZH2 ZZZ3 UBTF STAT3 KLF16 MTA2 L3MBTL2 ZBTB11 EP300 RFX5 ETS1 NR2C2 POU2F2 POLR2A TCF7 POLR3G GABPA ELF1 E2F4 DDX20 MCM5 RBBP5 HDAC2 TRIM28 USF1 SUZ12 ZNF318 ZKSCAN1 GTF2F1 BRF1 BCOR E2F6 EED ZBTB40 LEF1 NRF1 TCF12 BRCA1 HDGF PML HCFC1 ZNF263 ESRRA ZMYM3 SMARCA4 DNMT1 MIER1 STAT5A ELK1 GATA1 EGR1

Column: pcbi.1011444.s001.csv--GENE_NAME
Caption: freeze for all ChIP-seq data, and the detailed experiment ID has been included in **S1 Table**  Details of the 2017 freeze for all ChIP-seq data.(CSV)  Click here for additional data file
Genes (239): CHAMP1 NRF1 SIRT6 EP300 CDC5L CTCFL ESRRA NFE2 SPI1 GATA2 EMSY HDAC1 GTF2A2 MTA3 ID3 TSC22D4 SP2 TCF7L2 RFX1 ETS2 POU2F2 ZBTB11 BCOR GTF3C2 KDM5B SP1 ZNF263 FOS TCF3 POLR3A ZNF766 NFIC HDAC8 ZNF639 CCNT2 MEF2A KLF1 ZKSCAN8 SMARCE1 ZNF644 IRF2 SIN3A MTA2 ETV1 IKZF1 MEF2D EED NR2F6 CBX5 STAT3 RELA THAP1 BCLAF1 FOSL1 RNF2 CBX3 ZHX1 RBBP5 DPF2 TRIM22 NFYB JUN ZBTB40 ZNF318 BACH1 MAFG TAF7 HCFC1 STAT5A CTCF ETV6 TEAD4 ZNF24 E2F6 ZBTB33 TCF12 NFATC1 GTF2B ARID3A ZFX MYC GABPA NR2F2 KDM1A CEBPG IRF1 E2F5 CAVIN1 KLF13 ZEB2 ATF3 MYB CBX1 HDGF WRNIP1 YBX3 EBF1 TARDBP USF2 GTF2E2 SUZ12 SETDB1 CHD2 TEAD2 NFYA PKNOX1 SRF CHD1 BATF ZNF274 PAX5 EGR1 YBX1 STAT1 REST ZNF83 ILK JUND PTTG1 BHLHE40 NR2F1 IRF4 BCL3 KLF16 DIDO1 UBTF MIER1 ZNF589 MAFK RAD51 DDX20 ADNP ZNF175 PYGO2 SREBF1 NFRKB USF1 SMARCB1 JUNB NCOA1 DNMT1 ZNF207 RUNX1 CEBPB BRF1 ZNF740 CREB3L1 NBN MCM7 COPS2 FOXM1 HMGN3 ZSCAN29 BCL11A IRF9 EZH2 ATF1 TAF1 NFE2L1 MLLT1 E2F4 CREB3 KDM4B FOXJ2 CEBPZ ZNF512 NR2C2 ZEB1 RCOR1 ETS1 SMARCA5 SUPT5H ELK1 PML BRCA1 TBP YY1 MBD2 SMARCA4 POLR2A MAX CBFB ZZZ3 ZKSCAN1 GATA1 HDAC2 TRIM24 BRF2 TRIM28 GTF2F1 TAL1 MCM5 ZNF197 FOXK2 MEF2C BDP1 MAZ LEF1 TFDP1 MITF SMAD2 RFX5 RUNX3 PBX3 MXI1 HDAC6 HINFP ATF2 ZNF584 ZMYM3 MCM3 PHF8 ZBTB7A KAT8 NR4A1 RXRA IRF3 CUX1 SMC3 RAD21 MYNN ZMIZ1 MAFF ELF1 L3MBTL2 TBL1XR1 PBX2 TCF7 SIX5 ZNF143 ZBED1 POLR2H POLR3G BMI1 SAP30 SMAD5 ARNT TBX21 HES1
